Paper: PMC11302316
Source: Rummagene, which extracts columns of genes from supplementary tables. Genes are given as human symbols even where the study used another organism, and not in the table's order.

Column: neu.2023.0035_suppl_tables3.pdf-0-GENE_SYMBOL; neu.2023.0035_suppl_tables3.pdf-0-GENE_DESCRIPTION
Genes (25): AKR1B10 CRLF1 CYP4B1 FLNC FLRT3 FST GADD45A GAL GPR151 H1-5 H4C1 IHO1 IL17RE LMO7 NETO1 NTS PKIB PROCR SCD5 SDC1 SEMA6A STAR STEAP1 TMEM43 TNFRSF12A

Column: neu.2023.0035_suppl_tables4.pdf-0-GENE_SYMBOL; neu.2023.0035_suppl_tables4.pdf-0-GENE_DESCRIPTION
Genes (25): ACSBG1 ADAMTS7 ARC ARHGAP21 BTG2 CARMIL3 CCN1 EGR1 EGR3 FHDC1 FOS FOSB GPR26 INSRR JUNB KCNK9 LACC1 MPPED1 MTSS2 NPAS4 NR4A1 SOCS3 SPON1 TRPM8 ZFP36

Column: neu.2023.0035_suppl_tables10.pdf-0-GENE_SYMBOL; neu.2023.0035_suppl_tables10.pdf-0-GENE_DESCRIPTION
Genes (25): C3AR1 CCL13 CD300A CD300LF CD5L CD68 CD84 CLEC7A CST7 CTSB CTSD CTSZ CXCR4 GNGT2 GPNMB GPR65 ITGB2 LGALS3BP MAFB MPEG1 MS4A7 NCF1 PLEK SIGLEC1 TENT5C

Column: neu.2023.0035_suppl_tables11.pdf-0-GENE_SYMBOL; neu.2023.0035_suppl_tables11.pdf-0-GENE_DESCRIPTION
Genes (25): AGPAT4 ARHGEF9 ARL3 ATXN7L3B CYP51A1 HIGD1A HMGCR HMGCS1 HSD17B7 IDI1 INSIG1 MAPK6 MSMO1 NSDHL OCIAD1 PPP2R2B PSMD1 RAB9B RABL2A RIT2 SEPTIN5 SQLE TOX WASF1 YPEL3
